Paper: PMC3902896
Gene lists read by software from the paper's tables and supplementary files (Rummagene). Names were converted to human gene symbols, whatever the organism studied; row order is not kept.

Column: gkt859.nxml--HRE
Caption: (A) Plot of fold-activity values ± SEM for the seven HRE sequences shown in **Table 1**  HRE sequences, apparent and total GR binding affinities and ligand-induced fold-activation at 100 ng dose of GR expression vectorPalCGTSGKConsFKBP5GILZTAT4
Genes (5): FKBP5 SGK1 TAT TSC22D3 UGT8
